Paper: PMC12183866 (part 2 of 4)
Gene lists read by software from the paper's tables and supplementary files (Rummagene). Names were converted to human gene symbols, whatever the organism studied; row order is not kept.

Column: 13059_2025_3638_MOESM9_ESM.xlsx-Slide-tags-human_cortex-Pax6_4
Genes (44): L3MBTL4, LUZP2, EPS8, RPS18, GPC6, MT2A, CNTNAP4, ZBTB20, GRM3, COL5A2, PDE3A, IFITM3, PHF21B, SORCS3, ROBO2, SGK1, ITGB8, PDZD2, ALDH1A2, LRRC3B, SLIT3, PBX3, PDLIM5, SERPINE2, SGCZ, PDE4B, GRIK1, MAML3, EFCAB13, PRUNE2, NOTCH4, MOB3B, CST3, DCHS2, CNTN5, HS3ST5, WLS, SLCO5A1, SDK2, SPP1, CDH4, SHISA6, LHFPL3, SLC7A7

Column: 13059_2025_3638_MOESM9_ESM.xlsx-Slide-tags-human_cortex-Pvalb_1
Genes (42): ROBO1, RIT2, GALNTL6, CNTNAP4, ZNF385D, COL5A2, GFAP, CLMP, EPHA6, TTN, SAMD5, DPP10, DCHS2, EFCAB13, LIFR, RPL28, FRAS1, GRIK1, PRELID2, PDE4B, ELK3, GPC6, SGCZ, PLCH1, IL1RAPL2, PDE7B, PDE5A, RUNX2, CDH9, EPHA3, ROBO2, UTRN, POSTN, GULP1, SHISA6, SFMBT2, ADAMTSL3, LHFPL3, SEMA5A, PLXDC2, CNTN5, LUZP2

Column: 13059_2025_3638_MOESM9_ESM.xlsx-Slide-tags-human_cortex-Pvalb_10
Genes (44): RUNX2, ARHGAP42, ROBO2, GPC5, PCDH15, ANKUB1, THSD7A, SORCS3, LYPD6B, PDE4B, GLIS3, LUZP2, PLCH1, SDK1, RNF220, ROS1, GPC6, PIEZO2, GRM3, VWC2L, CLMP, DCC, RPS18, ROBO1, PVALB, GALNTL6, COL5A2, RPL28, SHISA6, PHF21B, SVIL, ALDH1A2, MT-ND6, SAT1, UNC5C, CDH13, SEMA6D, SGCZ, SAMD5, CDH12, RAB3IP, CDH9, ARHGAP18, RORB

Column: 13059_2025_3638_MOESM9_ESM.xlsx-Slide-tags-human_cortex-Pvalb_12
Genes (43): NTN1, PLCE1, VAV3, CLU, CDH12, SAMD5, BRINP3, LUZP2, EPHA6, PDE5A, ROBO2, ROBO1, CNTN5, CTNNA3, PRUNE2, EDIL3, TMT1A, SEMA6D, ASPA, PTPN13, CDH13, DACH1, DPP10, SDK1, PLCH1, ANO4, CHRM2, PDE1C, DLC1, PCDH15, RPS18, CFTR, CPQ, IFIT3, AEBP1, GREB1L, PDE4B, SHISA6, GALNTL6, UNC5C, HS3ST5, LAMA2, GRM3

Column: 13059_2025_3638_MOESM9_ESM.xlsx-Slide-tags-human_cortex-Pvalb_13
Genes (39): FRAS1, PDE5A, PLCH1, UTRN, RAB3IP, ALDH1A2, CNTNAP3B, SCARA3, VWC2L, TTN, LIFR, PDE1C, FBN2, LRRC1, CLMP, ZNF385D, COL5A2, ADAM12, SGCZ, GULP1, GPC6, IL1RAPL2, PTCHD4, COL8A1, RORB, EPB41L4A, GLIS3, CDH12, SHISA6, DCC, MAML3, GALNTL6, GRIK1, SEMA5A, WLS, MSR1, SORCS3, TRPC6, PDE4B

Column: 13059_2025_3638_MOESM9_ESM.xlsx-Slide-tags-human_cortex-Pvalb_14
Genes (42): COL5A2, CD63, SVIL, LUZP2, PDE5A, TTN, SDK1, SLC24A4, PCSK1N, IFITM3, ZNF385D, PCDH11X, TRPC4, MYO16, GALNTL6, CNTN5, TAFA4, SHISA6, PTPRT, DKK2, ANOS1, ANO4, ST6GALNAC3, WIF1, ERBB4, THSD4, C11orf65, FRAS1, ROBO2, SGCZ, PTCHD4, SAMD5, GLIPR1L1, GREB1L, ANK1, ROBO1, GRIN3A, WLS, FBN2, ABCA9, SORCS3, GRIK1

Column: 13059_2025_3638_MOESM9_ESM.xlsx-Slide-tags-human_cortex-Pvalb_15
Genes (44): RIT2, UNC5C, RUNX2, RNF220, CPQ, SFMBT2, PDE7B, GALNTL6, DCHS2, EPHA6, PDE4B, VWC2L, GPC6, ROBO2, UTRN, ZNF385D, IFITM3, MAFB, PVALB, CDH13, FRAS1, SAMD5, GRM3, ROBO1, PIEZO2, ERBB4, PLXDC2, SEMA6D, EPHA3, L3MBTL4, MYO16, PTPRT, LHFPL3, ALDH1A2, RAB3IP, ANO4, SHISA6, PCSK6, TOX, TIMP3, CNTN5, CDH12, SORCS3, SULF1

Column: 13059_2025_3638_MOESM9_ESM.xlsx-Slide-tags-human_cortex-Pvalb_2
Genes (46): CDH13, KCNH8, LUZP2, TTN, ROBO1, L3MBTL4, SAMD5, C8orf34, LYPD6B, ZBTB20, DCC, ANO4, COL5A2, ROBO2, MYO16, PDE7B, TIMP3, ZNF385D, MID1, ARHGAP15, GALNTL6, PLCH1, APOD, CNTN2, EPHA6, CUX2, GRIK1, PTPRT, CEMIP, CDH12, SEMA6D, ERBB4, SHISA6, CNTN5, IFITM3, TBC1D14, RUNX2, MYO5B, DCHS2, UNC5C, TACR1, MSR1, UTRN, SLC24A4, CPQ, DCN

Column: 13059_2025_3638_MOESM9_ESM.xlsx-Slide-tags-human_cortex-Pvalb_3
Genes (43): GPC6, PCDH15, RPS27A, SORCS3, ROBO2, TP53TG5, GALNTL6, SYTL5, TTN, WLS, CDH12, RPL36A, HSP90AA1, PVALB, LHFPL3, CDH13, LIFR, SVIL, CNTN5, ERBB4, RPS27, CLU, GLUL, PTCHD4, DLC1, MOB3B, FSTL5, SAT1, MT-ND1, GRM3, ROBO1, EDIL3, RPS28, SGCZ, SFXN5, MAFB, PDE5A, CDH9, RIT2, CPQ, PTPRT, GLIS3, SEMA6D

Column: 13059_2025_3638_MOESM9_ESM.xlsx-Slide-tags-human_cortex-Pvalb_5
Genes (45): ZNF804B, ALDH1L1, SEMA6D, ZNF385D, EPHA6, TTN, MRC1, MT-CO3, THSD7A, ERBB4, SDK1, ITPR2, MCC, GRIK1, COL25A1, PLCH1, C1QL1, CMTM8, PDE5A, DCHS2, PTPRT, LUZP2, CDH12, MT-ND6, GRIN3A, SCG2, MT1E, FBN2, SEPTIN10, ADAMTSL3, SHISA6, FSTL5, GALNTL6, TLL1, ANO4, RPL32, WLS, ROBO2, DCC, NRG1, KIAA1217, MSR1, PDE4B, TIMP3, CEMIP

Column: 13059_2025_3638_MOESM9_ESM.xlsx-Slide-tags-human_cortex-Pvalb_6
Genes (41): ADAMTS17, CDH13, PLCH1, MOB3B, RNF220, RPS27A, SGCZ, FSTL4, PDZRN4, GLUL, SEMA6D, BLM, ERBB4, MT1E, PCDH15, GPC6, KIF26B, ST6GALNAC3, DKK2, ST6GAL1, CDH12, GRM3, GRIK1, NEDD4, EPHA6, ROBO2, ROBO1, PDE4B, SAT1, DLC1, SDK1, CNTN5, ZNF385D, RUNX2, RBMS3, MT-ND6, SAMD5, SLC1A2, RPS18, C8orf34, TOX

Column: 13059_2025_3638_MOESM9_ESM.xlsx-Slide-tags-human_cortex-Pvalb_8
Genes (45): SLC30A10, KCNIP1, SHISA6, ARHGAP18, MT-CYB, PCDH15, WLS, DCN, THSD7A, TTN, PTCHD4, MT-ND6, SGCZ, SLC24A4, GLIS3, CLU, GRIK1, SLC27A6, SST, ERBB4, ROBO2, ARHGAP6, LHFPL3, SFMBT2, ROBO1, FBN2, CDH12, CP, MT-CO1, PLCE1, DLC1, PDE5A, CDH5, EPHA6, RRBP1, ZNF385D, PTPRT, SLC9A9, CCBE1, ARHGAP15, OPHN1, ABCB1, DISC1, CNTN5, PLCH1

Column: 13059_2025_3638_MOESM9_ESM.xlsx-Slide-tags-human_cortex-Pvalb_9
Genes (45): PVALB, PCSK6, ROBO1, HGF, SHISA6, GULP1, FRAS1, CLMP, PDE5A, GRIP1, PCDH15, THSD7A, GLIS3, CA12, PLCH1, HS3ST5, LYPD6B, PLCE1, CNTNAP4, ANO4, GRIK1, PLAT, CDH13, SDK1, COL5A2, GALNT6, UTRN, RAB3IP, IL1RAPL2, DCC, UNC5C, SGCZ, ROBO2, PDE1C, GPC6, IQGAP2, VWC2L, TMTC2, ITPR2, RIT2, CNTN5, SEMA6D, SVIL, GALNTL6, CDH12

Column: 13059_2025_3638_MOESM9_ESM.xlsx-Slide-tags-human_cortex-Sncg_1
Genes (46): HS3ST5, PDE4B, GALNTL6, ARHGAP15, GRIK1, ERBB4, PTCHD4, CALN1, ANO4, POU6F2, ZNF385D, MT-CO2, SGCZ, MYO16, PDE7B, TTN, SORCS3, IL1RAPL2, ARHGAP18, FRAS1, PRELID2, COL5A2, FOXP2, LAMA3, SHISA6, PDE5A, SEMA6D, BCL2, GLIS3, CLU, ROBO2, THSD7A, RYR3, MT-CO1, CNTN5, KCNH5, LYPD6B, EGFR, ATP1B2, FSTL5, MME, LHFPL3, RELN, L3MBTL4, HTR2C, DCC

Column: 13059_2025_3638_MOESM9_ESM.xlsx-Slide-tags-human_cortex-Sncg_4
Genes (45): HS3ST5, LGALS3, NDNF, RPLP1, CNTN5, CDH13, PDE4B, RPS27, CLU, SGCZ, SEMA6D, CALN1, GRIK1, SCG2, LIFR, SEPTIN10, SORCS3, PDE7B, LYPD6, ROBO2, GFRA1, PDE5A, HSPB8, C8orf34, RPL36A, FOXO1, NOS1, ANKFN1, SDK1, BAG3, RPL23A, TTN, THSD7A, MS4A4E, MT-CO1, SLC11A1, ANO4, FSTL5, PIGC, RYR3, RGS16, MT-ND6, CBR1, ZNF385D, RNF182

Column: 13059_2025_3638_MOESM9_ESM.xlsx-Slide-tags-human_cortex-Sncg_8
Genes (46): KLHL13, EDIL3, CNTN5, GLIS3, PDE7B, ZFPM2, SEMA6A, ANO4, PARD3B, CDH12, C8orf34, TPPP3, RERG, GRM8, DISC1, CCBE1, DCC, RYR3, CDH13, EGLN3, HS3ST5, RPS27, PCBP3, SHISA6, VAV3, RGS20, IL1RAPL2, TRHDE, FOXO1, SLC35F4, HHIP, SEMA6D, RELN, ABTB3, ROBO1, SAMHD1, MITF, ANKFN1, PDE1C, TSHZ2, TTN, EPHA6, ERBB4, GREB1L, SORCS3, SAMD5

Column: 13059_2025_3638_MOESM9_ESM.xlsx-Slide-tags-human_cortex-Sst_Chodl_2
Genes (46): ROBO1, TOX, CDH13, ROBO2, SHISA6, ANOS1, C8orf34, GULP1, KIAA1217, PTPRT, SVIL, CDH4, PCDH15, VWC2, TENT5A, SST, GALNTL6, THSD7A, L3MBTL4, NPSR1, NRG1, IL1RAPL2, NELL1, RNF152, PDE5A, PRKX, UNC13C, NOS1, SAMD3, ADCY8, SYTL5, LHFPL3, CORT, ADRA1A, CA10, CHRM2, FAT4, KIF26B, PITPNC1, SORL1, TRPC6, GPC6, UNC5C, GRIK1, TTN, BCL11B

Column: 13059_2025_3638_MOESM9_ESM.xlsx-Slide-tags-human_cortex-Sst_1
Genes (44): PTPRT, SORCS3, ADGRL4, ZBTB20, SGCZ, SAMD5, TTN, LHFPL3, NELL1, CST3, CDH13, ROBO2, GRIK1, ERBB4, CDH12, BCL11B, PLCH1, SHISA6, ROBO1, PDE4B, UTRN, PDE1C, ZNF385D, ANKUB1, PDE5A, CDH9, EPB41L4A, PRELID2, GULP1, PTCHD4, MYO5B, WLS, LYPD6B, THSD7A, GPC6, RYR3, C8orf34, CLU, HGF, CACNG5, FBN2, HHIP, GPC5, CNTN5

Column: 13059_2025_3638_MOESM9_ESM.xlsx-Slide-tags-human_cortex-Sst_10
Genes (48): PTPRT, GPC6, GRIK1, CFTR, FOXO1, PDLIM5, CDH12, TANC1, MID1, PDE7B, TTN, RYR3, SHISA6, CNTN5, FSTL5, DACH2, SAMD5, EDNRA, ANO4, KLHL1, ADGRL4, EPB41L4A, CHRM2, WLS, GLIS3, CABLES1, HAS2, KIF6, RUNX2, GALNTL6, DKK2, PDE1C, PCDH15, PTCHD4, SFMBT2, PLCH1, SLC24A3, CLU, RPS18, RAB3IP, COL19A1, ROBO2, LHFPL3, CDH13, NELL1, TGFBR3, UNC5C, LAMA4

Column: 13059_2025_3638_MOESM9_ESM.xlsx-Slide-tags-human_cortex-Sst_11
Genes (47): GPC6, PDE1C, MME, ERBB4, RBMS3, RPS27A, SLC24A4, HSD11B1, PDE4B, PIGC, MT1E, SEMA6D, PLCE1, KCNH5, ATP1B2, THSD7A, DKK2, MCC, HTR2C, ROBO2, CUX2, TSHZ2, COL5A2, DOCK2, ARHGAP6, UNC5C, ZNF385D, TENM1, CDH12, GRIK1, FTH1, CDH9, CD44, PLCH1, SFMBT2, FSTL5, KLHL13, RIT2, CLU, NELL1, PCDH15, PTPRT, SGCZ, FBN2, SDK1, RERG, CD9

Column: 13059_2025_3638_MOESM9_ESM.xlsx-Slide-tags-human_cortex-Sst_12
Genes (45): COL19A1, ROBO2, PLCH1, NELL1, PDE7B, CDH9, CDH13, GALNTL6, IFI27, COL25A1, FSTL5, ANO4, GNG12, FRAS1, PDE4B, VAMP5, CNTN5, SAMD5, PAPPA, TTN, ROBO1, LYPD6B, RYR3, RIT2, GRM3, PIEZO2, ANGPT1, UTRN, SHISA6, GRIK1, WLS, GREB1L, ZNF385D, ALCAM, FBN2, SST, CDH1, GPC6, PTCHD4, PTPRT, GRIN3A, TAC3, ALDH1A2, PCDH15, HS3ST5

Column: 13059_2025_3638_MOESM9_ESM.xlsx-Slide-tags-human_cortex-Sst_13
Genes (45): NELL1, WLS, PCSK5, TTN, CLU, LHFPL6, FSTL5, SFMBT2, TOX, PCDH15, SAT1, GLIS3, SLC24A3, ROBO2, PAPPA, CLMP, PDE1C, TGFBR3, COL5A2, ROBO1, CDH13, FREM1, RELN, PTPRT, RPS18, SRGAP2C, DCHS2, CDH9, TBC1D16, ADAMTSL3, NTNG1, GPC6, AEBP1, PDE7B, CNTN5, PTCHD4, ARHGAP6, GRIK1, SLC6A1, RBMS3, FRAS1, GALNTL6, PLCH1, SAMD5, MT-ND6

Column: 13059_2025_3638_MOESM9_ESM.xlsx-Slide-tags-human_cortex-Sst_19
Genes (45): ROBO2, FRAS1, CDH12, KCNH5, HS3ST5, SAMD5, SHISA6, ZNF385D, COL19A1, PTCHD4, ALCAM, ALDH1A2, PCSK5, CNTN5, TTN, SLC1A2, GALNTL6, PIEZO2, PLCH1, LHFPL6, GRIK1, UNC5C, TOX, RELN, PTPRT, RPL28, PDE4B, SFMBT2, ZNF804B, ADAMTSL3, NELL1, RPS18, CDH13, CST3, GRIN3A, COL5A2, CDH9, SEMA6D, CABLES1, PAPPA, TMTC2, ZBTB20, THSD7A, ERBB4, GPC6

Column: 13059_2025_3638_MOESM9_ESM.xlsx-Slide-tags-human_cortex-Sst_2
Genes (44): NELL1, ERBB4, KCNH5, TTN, SGCZ, PIEZO2, CDH13, HPSE2, C8orf34, ANO4, SHISA6, ROBO1, CA10, SDK1, GPR183, PDLIM3, PCDH15, ANKRD18A, SLC24A4, MSR1, CUX2, SYTL5, IFITM3, SFMBT2, CDH12, TNS3, FSTL5, ABTB3, CPQ, HS3ST4, MME, PVALB, PDE5A, NACC2, THSD7A, SEMA6D, CNTN5, ROBO2, PLCH1, PTPRT, COL19A1, ZNF385D, ADRA1A, LHFPL3

Column: 13059_2025_3638_MOESM9_ESM.xlsx-Slide-tags-human_cortex-Sst_20
Genes (48): MME, TOX, RBMS3, RPS27A, CNTN5, PLCH1, SYNPR, SLC24A4, ERBB4, ALK, ZNF385D, FAT4, AKNA, LPAR1, MT-ND6, GRIK1, PTPRM, PTPRT, PDE4B, RUNX2, KCNH5, ADAMTSL1, ROBO2, FBN2, SGCZ, CDH9, ARHGAP6, THSD7A, PRKD3, EPHA6, ANGPT2, FSTL5, DLC1, PTCHD4, PCDH15, SLC27A6, MCC, NXPH2, SPP1, GRIN3A, CUX2, TTN, HS3ST5, CDH12, ARHGEF40, PDE1C, ROBO1, C21orf91

Column: 13059_2025_3638_MOESM9_ESM.xlsx-Slide-tags-human_cortex-Sst_22
Genes (43): ZDHHC20, RPS18, SLC24A4, CNTN6, PDE4B, KCNIP1, TENM1, CRB1, SYTL5, GULP1, ROBO2, HERC5, ADAMTSL1, DISC1, SULF1, PRKCQ, UNC13C, RIT2, MT-CO1, RPS24, CDH6, CDH9, NELL1, TMEM132C, SGCZ, PTPRT, APOE, ITPR2, CLU, SST, BCL11B, UNC5C, EPHA6, SYNDIG1, CCK, PCDH15, SYNPR, TANC1, SLC2A1, DOCK2, C8orf34, EYA4, SHISA6

Column: 13059_2025_3638_MOESM9_ESM.xlsx-Slide-tags-human_cortex-Sst_23
Genes (45): CD83, CPNE4, GPC6, EYS, THSD7A, COL19A1, HTR2C, SYTL5, NRG1, DLC1, ATP1B2, GULP1, MARCKSL1, KCNH5, SGCZ, ROBO1, PCSK1N, RAMP2, ROBO2, CUX2, PDE5A, GRIK1, FBN2, SLC24A4, FSTL5, ERBB4, UTRN, C8orf34, PDE1C, ANK1, PTPRT, RPS27A, KIF26B, CDH12, MSR1, ZNF385D, ADRA1A, MME, PLCH1, UNC5C, PRKCQ, PCSK6, VWC2, DCC, SEMA3A

Column: 13059_2025_3638_MOESM9_ESM.xlsx-Slide-tags-human_cortex-Sst_25
Genes (43): CDH13, TTN, FSTL5, PDE5A, CDH12, PCSK6, IFIT3, PDE7B, NKX6-2, RAI14, SLC24A4, ZNF385D, ALDH1A2, PLCH1, KCNH5, PTPRT, LHFPL3, PTCHD4, ANO4, ROBO2, MT2A, CRB1, GULP1, RIT2, PDE1C, CMTM8, SEMA6D, GRIK1, MEIS2, PDE4B, HS3ST5, CNTN5, ERBB4, COL19A1, ARHGAP6, MSR1, KCNIP1, ZNF804B, SAMD4A, CLU, FRAS1, SGCZ, RBMS3

Column: 13059_2025_3638_MOESM9_ESM.xlsx-Slide-tags-human_cortex-Sst_3
Genes (41): SEMA6D, RPL32, GALNTL6, SLC24A4, PIEZO2, NELL1, ROBO2, SGCZ, THSD7A, CDH13, SCIN, GPC6, SHISA6, RBMS3, CNTN5, SFMBT2, TRHDE, PTCHD4, MME, RUNX2, PDE4B, COL19A1, ARHGAP6, RPS18, GPR183, SYNPR, ZNF385D, CHST9, FRAS1, PLCH1, ABTB3, PCDH15, TOX, GRIK1, LHFPL3, PDE1C, FAT4, PTMA, GULP1, UNC5C, TTN

Column: 13059_2025_3638_MOESM9_ESM.xlsx-Slide-tags-human_cortex-Sst_4
Genes (49): ALCAM, TGFBR3, PTPRT, FBN2, PDE4B, SAMD3, ROBO1, THSD7A, CDH12, PBX3, SHISA6, CDH13, ERBB4, RPL32, FRAS1, LHFPL3, QRFPR, NELL1, CDH9, COL25A1, UNC5C, CEMIP, SAMD5, TRPC4, KIF26B, CLU, CLMP, ANO4, EFCAB13, GPC6, CPNE4, RYR3, PDE7B, FTH1, SLC5A11, MT-ND6, PLCL1, TRPC6, RPL28, C8orf34, ARHGAP18, GULP1, SLC27A6, GALNTL6, CNR1, ROBO2, WLS, PLCH1, RBFOX1

Column: 13059_2025_3638_MOESM9_ESM.xlsx-Slide-tags-human_cortex-Sst_5
Genes (43): PLCH1, FRAS1, CFTR, UNC5C, GALNTL6, CDH13, BCL11B, TANC1, SFMBT2, TTN, SPON1, ERBB4, COL5A2, GRIK1, PDE7B, ALCAM, PTPRT, GPC6, IL17RB, LAMA2, RBFOX1, DCN, ARHGAP18, THSD7A, RORB, SHISA6, ANO4, GULP1, DCHS2, ZNF385D, COL19A1, ROBO2, NTNG1, MT-ND6, LHFPL3, IGSF21, CDH9, SAMD5, WLS, PDE4B, NELL1, PDE5A, DLC1

Column: 13059_2025_3638_MOESM9_ESM.xlsx-Slide-tags-human_cortex-Sst_7
Genes (42): ROBO1, GPR183, PDE7B, TTN, SDK1, ERBB4, DACH1, NTNG1, GLIS3, SAT1, GREB1L, GPC6, NXPH2, GRM3, UTRN, KCNH5, LYPD6, MT-ND6, CDH12, PLCH1, ABCA9, ZNF385D, SGCZ, EPHA6, ADAMTS6, PTPRT, ANO4, INSYN2B, TRHDE, SLC27A6, PDE4B, ROBO2, PCDH15, SHISA6, UNC5C, SLC35F4, GALNTL6, COL5A2, CDH13, SAMD5, ZBTB20, GRIK1

Column: 13059_2025_3638_MOESM9_ESM.xlsx-Slide-tags-human_cortex-Sst_9
Genes (46): RIT2, CDH12, SGCZ, SFMBT2, ALCAM, ZFPM2, FSTL5, PLXDC2, FREM1, GALNTL6, KIF26B, PTPRT, PTCHD4, KIF6, CDH13, TTC6, TRPC6, GRIN3A, DLC1, ADAMTSL3, ROBO1, SLC35F4, UNC5C, SLC24A3, TTN, CHST9, ALDH1A2, GPC6, ATP1B2, GRIK1, SRGAP2C, CLU, CST3, ROBO2, TOX3, SPHKAP, RCAN3, PLCH1, KCNIP4, WLS, KLHL1, TRHDE, EPHA6, COL19A1, SAMD5, ARHGAP15

Column: 13059_2025_3638_MOESM9_ESM.xlsx-Slide-tags-human_cortex-VLMC_1
Genes (44): ARHGAP6, RPL28, OSMR, COL5A2, PRUNE2, IFITM3, GRIK1, CD53, RASGRP3, PRELID2, NTNG1, ADAMTS9, UNC5C, ADGRL4, EPHA3, SAT1, CNTNAP4, FAM20A, CPQ, COLEC12, NEDD4, MT2A, PLP1, SEMA6D, THSD7A, GFAP, TIMP1, LEF1, COL3A1, FBLN1, PDE4B, SLC7A11, VAMP5, RNF220, BICC1, TMTC4, CALD1, LAMA2, RPL23A, LRTM3, MOBP, NXN, NPY, CEMIP

Column: 13059_2025_3638_MOESM9_ESM.xlsx-Slide-tags-human_cortex-VLMC_2
Genes (48): PRELID2, ADGRL4, RPL28, CLMN, RPL32, PTN, GFAP, CST3, ARHGAP6, THSD7A, ERG, SLC2A1, GPC5, LAMC3, SLC19A1, AMZ1, AHNAK, FOXP2, COXFA4L2, APOD, PDGFRB, TIMP1, HIGD1B, ARHGAP15, GRIK1, UTRN, IFITM3, PALD1, ADAMTS9, LEF1, STC1, PTPN13, LHFPL6, GULP1, NXN, PDE7B, PIK3R3, IFI27, MCC, SAMD5, SLC1A3, RHOJ, ID3, NOTCH3, PBX3, TTN, BCAS1, PGCKA1

Column: 13059_2025_3638_MOESM9_ESM.xlsx-Slide-tags-human_cortex-VLMC_2_1-SEAAD
Genes (45): SFMBT2, PDGFRB, CLMN, CD44, PDE4B, LAMC3, TAFA4, RPL28, FOS, IFITM3, ADGRL4, ITIH5, TIMP1, TBC1D16, GLIS3, ERBB4, GNG11, SDC4, ERG, FAT4, TTN, GRIK1, UTRN, HIGD1B, PDLIM5, ID3, CNTNAP4, CACNG5, PLP1, SORCS3, PDE7B, NOTCH3, L3MBTL4, ADAMTS9, ADAMTSL3, ARHGAP6, RAI14, SEMA5A, CST3, TNS1, RPL32, PTMA, HES1, THSD7A, ZBTB20

Column: 13059_2025_3638_MOESM9_ESM.xlsx-Slide-tags-human_cortex-Vip_1
Genes (43): PDE4B, CDH13, IGSF21, UNC5C, RYR3, SLC24A4, CPNE2, RPL32, SHISA6, CCBE1, SEMA5A, COL5A2, SEMA6D, SORCS3, GRIP1, COL19A1, SAMD5, NELL1, PCDH15, DLC1, FRAS1, LYPD6B, PLCL1, PLCE1, RPS27, CLU, GALNTL6, KCNH5, ERBB4, ARHGAP15, CNTN5, GRIK1, TTN, ANO4, SDK1, THSD7A, RGS12, KLHL1, RIPOR3, SGCZ, CDH12, ROBO2, RPS18

Column: 13059_2025_3638_MOESM9_ESM.xlsx-Slide-tags-human_cortex-Vip_11
Genes (42): RELN, ROBO1, LHFPL3, LAMA2, RPS27, ROBO2, UNC13C, GRIN3A, SHISA6, EGFR, SFMBT2, GREB1L, CDH13, PDE5A, DCC, ADAMTSL1, GRIK1, RPL28, SLC24A3, ARHGAP6, GALNTL6, UNC5C, ARHGAP15, DCHS2, SORCS3, RYR3, RIT2, GLIS3, TTN, ZNRF3, THSD7A, GPR149, ZFHX3, TAC3, PTPRZ1, MYO1F, GLUL, PDE4B, DLC1, PBX3, CNTNAP4, PDE7B

Column: 13059_2025_3638_MOESM9_ESM.xlsx-Slide-tags-human_cortex-Vip_12
Genes (42): VIP, EYS, SGCZ, PLXDC2, TAC3, HSP90AA1, L3MBTL4, COL5A2, KCNH5, LAMA3, THSD7A, ARHGAP15, RYR3, GRIK1, TSHZ2, CNTN6, CNTN5, CNTNAP4, EFCAB13, CDH13, FRAS1, ANO4, ROBO2, PDE4B, GULP1, RPS27A, TTN, RBFOX1, PIGC, RPS18, SLC24A4, GALNTL6, MAFB, MCC, ZNF804B, PDE5A, SHISA6, FOXO1, SEMA6D, IQGAP2, VIPR2, SDK1

Column: 13059_2025_3638_MOESM9_ESM.xlsx-Slide-tags-human_cortex-Vip_13
Genes (40): VWC2L, ROBO2, TAC3, SHISA6, EMCN, COL5A2, PDE5A, GRIK1, PIEZO2, CALCB, RYR3, CDH13, THSD7A, ADAMTSL3, GALNTL6, ARHGAP15, DCC, GULP1, RNF220, RBFOX1, SDK1, SLC24A4, SFMBT2, RPS18, LHFPL6, PBX3, SGCZ, LYPD6B, KCNH5, COL19A1, SHISA8, CNTNAP4, RPS27, HS3ST5, SEMA6D, TTN, PRELID2, ADGRL4, SORCS3, RPL32

Column: 13059_2025_3638_MOESM9_ESM.xlsx-Slide-tags-human_cortex-Vip_14
Genes (45): PRKX, ROBO2, PDZRN4, SCG2, CD38, HTR2C, RBMS3, GRIK1, GALNTL6, CLU, TUBA1A, FRAS1, PTGDS, RPS28, TAC3, SRGAP1, MT-CO1, GRIP1, PLCH1, APOE, HES1, ROBO1, ZNF804A, ERBB4, ADAMTS9, ZBTB20, PTPRZ1, LUZP2, MT-CO2, MT1M, NTNG1, ITPR2, SFMBT2, ARHGAP6, GPC6, RPL32, ETV6, RBFOX1, TNFAIP2, RELN, DKK2, PIK3R3, RFX4, SH3RF1, PCSK6

Column: 13059_2025_3638_MOESM9_ESM.xlsx-Slide-tags-human_cortex-Vip_15
Genes (44): SFXN5, RUNX2, TUBA1A, RPS18, ATP1B2, TAC3, NELL1, ARHGAP15, IFITM3, CDH13, RELN, PTGDS, HS3ST5, MT-ND1, RAB3IP, LAMA2, MT-CYB, DBNDD2, PBX3, PAPPA, ARHGAP18, CLMN, RASGRP3, RAI14, SEMA5A, S100A1, SHISA6, ADGRL4, GLIS3, PDE5A, MYO10, FOXO1, TMSB10, ROBO1, IQGAP2, PALD1, PLP1, GRIK1, PDE4B, CST3, CNTN5, VAV3, GREB1L, TANC1

Column: 13059_2025_3638_MOESM9_ESM.xlsx-Slide-tags-human_cortex-Vip_16
Genes (47): SYNPR, NRG1, CLDN5, SDK2, COL5A2, SLC22A10, CALN1, PDLIM5, PLCL1, MT-CO2, LHFPL3, PDE1C, SORCS3, PDE5A, PTPRM, PRUNE2, ELK3, TTN, FTH1, ERBB4, RUNX2, SLC1A3, DCC, ADARB2, KCNIP4, MT-CO1, SGK2, TAFA4, PVALB, RPS27, ROBO2, C8orf34, ADAMTSL1, NPAS3, WNT5A, GRIK1, RYR3, S100B, CCK, PLD5, CDH12, SYT6, PLXDC2, SYTL4, PDE4B, PTCHD4, FSTL5

Column: 13059_2025_3638_MOESM9_ESM.xlsx-Slide-tags-human_cortex-Vip_18
Genes (45): ROBO1, FAT4, THSD7A, CDH9, SLC24A4, KCNH5, SEMA6D, DCHS2, ARHGAP18, GRIK1, COL19A1, PLCE1, ZBTB20, FOXP2, GALNTL6, ALCAM, VIPR2, PDZD2, ABI3BP, SGCZ, PLXDC2, SAMD5, ANO4, SEMA5A, TTN, PGCKA1, LRRC3B, RBFOX1, CLU, DLC1, FRAS1, PDE5A, CDH13, CCBE1, SFMBT2, LYPD6B, PTMA, NELL1, THSD7B, IQGAP2, ADAMTS6, ARHGAP15, GFAP, MCC, ROBO2

Column: 13059_2025_3638_MOESM9_ESM.xlsx-Slide-tags-human_cortex-Vip_19
Genes (45): MCC, GALNTL6, PARD3B, ARHGAP18, ARHGAP15, CNTN5, RBFOX1, RAI14, SHISA6, NTNG1, SORCS3, ADAMTS18, SCG2, ROBO2, CDH12, ROBO1, PDE5A, CHST9, GRIK1, PGCKA1, NELL1, ANO4, CDH13, LAMA3, ZBTB20, PBX3, DCHS2, RPL32, BICC1, FRAS1, SEMA5A, L3MBTL4, FOXO1, RPS27A, SEMA6D, EFCAB13, PDE3A, IQGAP2, PDE4B, ADAMTSL3, LYPD6B, SLC16A9, ERBB4, ADGRL4, RPS18

Column: 13059_2025_3638_MOESM9_ESM.xlsx-Slide-tags-human_cortex-Vip_2
Genes (44): GRIK1, GALNTL6, ZBTB20, SDK1, ADGRL4, SEMA6D, ARHGAP15, RAI14, COL19A1, COL5A2, MSR1, ZNF804B, ROBO1, CDH12, L3MBTL4, TAC3, PDE7B, CA10, DCC, RELN, CDH13, GPR149, MME, RNF220, IGSF21, ADAMTS6, EGFR, FOXO1, SLC1A3, SLC24A4, MT-ND6, FRAS1, GULP1, IQGAP2, LYPD6B, ROBO2, PDE4B, THSD7A, SEMA5A, TSHZ2, LAMA2, SAMD3, PLCH1, PDE5A

Column: 13059_2025_3638_MOESM9_ESM.xlsx-Slide-tags-human_cortex-Vip_21
Genes (39): CYP19A1, HS3ST5, UNC5C, PDE5A, RBFOX1, FSTL5, HEG1, SORCS3, RPL36A, KIAA1217, FGD4, FBN2, LAMA3, ITGB8, FRAS1, CNTN5, DCHS2, FOXP2, SEMA6D, GULP1, SLC27A6, PDLIM5, MAML3, SGCZ, EPHA6, ZNF804B, SDK2, PBX3, PLCXD3, ROBO2, CNTNAP4, LYPD6, ALDH1A2, GPC6, L3MBTL4, SCG2, AKNA, SHISA6, ZBTB20

Column: 13059_2025_3638_MOESM9_ESM.xlsx-Slide-tags-human_cortex-Vip_23
Genes (39): GALNTL6, SHISA6, PDE5A, LYPD6, SLCO5A1, DCHS2, HS3ST5, GREB1L, SORL1, L3MBTL4, THSD7A, PDZD2, LYPD6B, FRAS1, ROBO2, COL5A2, ARHGAP15, MT-CO1, ZNF804A, NEDD9, ITGA8, COL19A1, ADAM33, C21orf91, ZNF804B, CNTN5, TUBA1A, TSHZ2, FBN2, EPS8, ADGRL4, LAMA3, FOXO1, LUZP2, PLXDC2, ADAMTSL3, SDK1, CLU, SORCS3

Column: 13059_2025_3638_MOESM9_ESM.xlsx-Slide-tags-human_cortex-Vip_4
Genes (42): CNTNAP4, CPQ, CHST9, GFAP, ARHGAP25, VIP, PDE5A, ADAM33, SORCS3, ARHGAP15, ST18, THSD7A, SAMD3, SEMA6D, MT2A, VWC2L, FBN2, ROBO2, SHISA6, HS3ST5, PTPRT, LAMA3, NTNG1, SDK1, CNTN5, FRAS1, ZNF804B, ROBO1, RPS27, GPC6, GULP1, GRIK1, CDH12, PIGC, PDE3A, SLC30A10, RPL28, LHFPL3, RPS18, GALNTL6, RBFOX1, EFCAB13

Column: 13059_2025_3638_MOESM9_ESM.xlsx-Slide-tags-human_cortex-Vip_6
Genes (44): PDE4B, PDE1C, LHFPL3, TPPP3, RIT2, TPRG1, GRIK1, RPS27, ADRA1A, VWC2L, TSHZ2, MYO16, THSD7A, TRPC6, ROBO2, PDE5A, FRMD3, CCK, GRM3, SLC24A3, TIMP3, GALNTL6, L3MBTL4, FRAS1, CDH12, ROBO1, CNTNAP4, POU6F2, DLC1, HILPDA, PBX3, VIPR2, TMCC2, CST3, NDST4, ITGB8, PGCKA1, INSYN2A, PTPN13, IL18, ZNF804B, HS3ST5, NEDD9, SHISA6

Column: 13059_2025_3638_MOESM9_ESM.xlsx-Slide-tags-human_cortex-Vip_9
Genes (45): PDE5A, RIT2, RNF220, RGS16, ROBO2, HS3ST5, PLCL1, MAN1A1, LYPD6, ALDH1A2, GRM3, THSD7A, SDK1, CLU, PCP4, ADRA1B, RPS18, GRIK1, PCSK1N, TREH, GALNTL6, SRGAP2C, SEMA5A, DCC, EFCAB13, CNTNAP4, PDZRN4, SAMD5, CSRP1, ZNF804A, TTN, LHFPL3, SGCZ, LRRC3B, RYR3, PPP1R18, ROBO1, UNC5C, ADGRL4, RBFOX1, DLC1, SHISA6, LYPD6B, RPL32, IFIT3

Column: 13059_2025_3638_MOESM9_ESM.xlsx-Xenium-human_breast_cancer-basal
Genes (50): ACTG2, PCLAF, SFRP1, LYZ, MYO5B, KRT23, FGL2, TUBB2B, PTN, ANKRD30A, MLPH, EPCAM, PDK4, KRT16, S100A4, SVIL, POSTN, CEACAM6, KRT7, KRT15, TPD52, ALDH1A3, KRT6B, DST, ACTA2, FOXA1, SH3YL1, AGR3, ENAH, DSC2, RUNX1, FOXC2, ERBB2, CCND1, SCD, LUM, MYLK, PDGFRA, EGFR, DSP, MYH11, KIT, FLNB, ZEB2, AQP1, CDH1, SERPINA3, PIGR, CAV1, TACSTD2

Column: 13059_2025_3638_MOESM9_ESM.xlsx-Xenium-human_breast_cancer-bcells
Genes (50): CXCR4, ANKRD30A, MZB1, PDGFRA, TENT5C, BASP1, SEC11C, POSTN, FCER1G, TIFA, CD27, BANK1, IL2RG, FGL2, NCOR2, TCF4, CXCL12, CD3E, SMAP2, ERBB2, SLAMF1, CD79A, DUSP5, LUM, FOXA1, CD4, MMP2, PTPRC, IL7R, AIF1, ACTG2, ITM2C, CD86, MS4A1, LYZ, ZEB2, CCDC80, CCPG1, GPR183, ITGAX, CAV1, FLNB, SLAMF7, PECAM1, FAM107B, CCL5, TPD52, MRC1, CCND1, TNFRSF17

Column: 13059_2025_3638_MOESM9_ESM.xlsx-Xenium-human_breast_cancer-fibroblasts
Genes (50): PECAM1, FCER1G, CCL5, PTPRC, POSTN, C1QA, ANKRD30A, GPR183, NCOR2, SLAMF1, SFRP1, SVIL, DST, CEACAM6, EGFR, CXCR4, PDGFRB, AQP1, TAC1, KLRB1, CRISPLD2, SFRP4, PDK4, CD4, ZEB2, MMP2, VWF, LUM, MZB1, ACTG2, AIF1, FOXA1, CD163, CCDC80, IL7R, FGL2, SCD, PDGFRA, C1QC, ERBB2, CAV1, S100A4, CD14, GATA3, CXCL12, LYZ, IL2RG, ZEB1, CCND1, EPCAM

Column: 13059_2025_3638_MOESM9_ESM.xlsx-Xenium-human_breast_cancer-lumhr
Genes (50): HDC, FASN, PELI1, SMS, SERPINA3, BASP1, ESR1, ERBB2, CAV1, MDM2, FGL2, CCDC6, CEACAM6, HMGA1, CCND1, POSTN, TPD52, FLNB, FOXA1, DST, AR, SFRP1, TMEM147, KRT8, SCD, KRT5, APOC1, TACSTD2, TCIM, SVIL, GATA3, CCDC80, TFAP2A, ABCC11, MZB1, ACTG2, DSP, CD9, KLF5, MLPH, KRT6B, LUM, S100A14, MYO5B, MMP2, ANKRD30A, RHOH, AGR3, SERHL2, LYPD3

Column: 13059_2025_3638_MOESM9_ESM.xlsx-Xenium-human_breast_cancer-lumsec
Genes (50): GATA3, CAV1, TUBB2B, AGR3, EPCAM, CEACAM6, KRT23, LUM, DST, ACTA2, KRT6B, KRT7, AR, ALDH1A3, KIT, PDGFRA, ERBB2, SH3YL1, MLPH, LYZ, DSP, ACTG2, TACSTD2, TCIM, OPRPN, KRT8, FOXA1, MYLK, KRT5, FLNB, CCND1, PDK4, SVIL, AQP1, TPD52, FASN, SFRP1, CDH1, SERPINA3, RUNX1, PTN, POSTN, DSC2, PIGR, EGFR, ELF5, ANKRD30A, MYO5B, KRT15, SCD

Column: 13059_2025_3638_MOESM9_ESM.xlsx-Xenium-human_breast_cancer-lymphatic
Genes (50): SEC24A, SMS, ANKRD30A, MDM2, LRRC15, FLNB, C1QA, RAMP2, DUSP5, DST, CD9, PECAM1, FOXA1, CCDC80, KDR, LUM, SVIL, LYZ, MMP2, BACE2, ERBB2, PDK4, AQP1, CAV1, TCF4, PELI1, POSTN, ZEB2, KRT7, FOXC2, CXCL12, CD93, VWF, CXCR4, PTPRC, EGFL7, EPCAM, CEACAM6, CCND1, SFRP4, MRC1, ACTG2, ANGPT2, SCD, NCOR2, FAM107B, FGL2, PDGFRA, AIF1, CAVIN2

Column: 13059_2025_3638_MOESM9_ESM.xlsx-Xenium-human_breast_cancer-myeloid
Genes (50): FCER1G, POSTN, CD86, PECAM1, CCL5, ITGAX, PDK4, FLNB, CEACAM6, ACTG2, CD93, IGSF6, BASP1, FCER1A, ANKRD30A, CD3E, CCDC80, IL7R, CD68, NCOR2, MNDA, ZEB2, ERBB2, CAV1, AIF1, C1QA, PELI1, FOXA1, PTPRC, CXCL12, ITGAM, SCD, CD83, GPR183, CCND1, FGL2, LYZ, MRC1, GLIPR1, APOC1, PDGFRA, CD163, CD14, MMP2, MZB1, CD4, LUM, IL2RG, C1QC, CXCR4

Column: 13059_2025_3638_MOESM9_ESM.xlsx-Xenium-human_breast_cancer-pericytes
Genes (50): FLNB, CXCR4, RAMP2, ZEB1, PDGFRA, MMP2, AQP1, DST, PDGFRB, SVIL, VWF, PELI1, LUM, AIF1, SCD, CAV1, PTPRC, HMGA1, FOXA1, ANKRD29, CRISPLD2, KDR, EDNRB, MYH11, CD93, FOXC2, PECAM1, FGL2, CXCL12, ACTA2, ZEB2, TCF4, S100A4, AVPR1A, BACE2, CCND1, ACTG2, MYLK, POSTN, NCOR2, CCDC80, ERBB2, IL7R, ANKRD30A, PDK4, PTN, CCPG1, ENAH, CD4, HDC

Column: 13059_2025_3638_MOESM9_ESM.xlsx-Xenium-human_breast_cancer-tcells
Genes (50): SMAP2, CD3D, CD247, CCND1, ACTG2, PTPRC, GPR183, CCR7, PECAM1, CTLA4, ZEB2, TPD52, LYZ, FAM107B, PDGFRA, CXCR4, CD3G, IGF1, FLNB, PDK4, MRC1, CD3E, CD68, CD8B, CYTIP, CD69, KLRB1, SCD, LPXN, NCOR2, BASP1, IL7R, AIF1, POSTN, FGL2, IL2RG, CXCL12, ERBB2, SLAMF1, FOXA1, ANKRD30A, S100A4, LTB, MMP2, CCL5, FCER1G, CD4, GZMA, LUM, CD8A

Column: 13059_2025_3638_MOESM9_ESM.xlsx-Xenium-human_breast_cancer-vascular
Genes (50): IL3RA, NOSTRIN, BASP1, TCIM, KDR, LYZ, AIF1, PDGFRA, POSTN, PDGFRB, MYLK, LUM, CCND1, MMP2, ENAH, ERBB2, BACE2, PECAM1, SNAI1, MMRN2, CLEC14A, FCER1G, AQP1, LDHB, RAMP2, SOX17, ZEB2, VWF, CD93, CCDC80, CD68, FGL2, FOXA1, ACTG2, HDC, CAV1, BTNL9, CXCL12, SCD, ANKRD30A, PTPRC, S100A4, PTGDS, ANKRD29, TCF4, PPARG, FLNB, ACTA2, CD9, PDK4
